Paper: PMC11228037
Gene lists read by software from the paper's tables and supplementary files (Rummagene). Names were converted to human gene symbols, whatever the organism studied; row order is not kept.

Column: 41598_2024_66486_MOESM1_ESM.pdf-2-KLF2
Genes (6): GBP6, INTS13, GAS6, ARG1, FCGR1A, NEMF
